Paper: PMC7340288
Source: Rummagene, which extracts columns of genes from supplementary tables. Genes are given as human symbols even where the study used another organism, and not in the table's order.

Column: pone.0235613.s008.xlsx-All_35_variants-gene
Caption: gnomAD (> 0.1%) and annotation in ClinVar (benign/likely-benign) [49]. Of the 22 exonic variants (**S3 File**)  All significant variants with annotation details.(XLSX)  Click here for additional data file
Genes (13): RFC3, RPA1, MSH6, MSH2, EXO1, MSH3, LIG1, POLD1, RFC1, RPA3, MLH1, PMS2, RFC4

Column: pone.0235613.s008.xlsx-All_35_variants-varCodon
Genes (10): TGM2, SFXN1, FBN2, ATM, CAT, CGA, TBX1, AGA, GGCT, MPG
